Paper: PMC3432106
Gene lists read by software from the paper's tables and supplementary files (Rummagene). Names were converted to human gene symbols, whatever the organism studied; row order is not kept.

Column: pone.0044061.s002.doc-0-Table_S2_LOH_frequency_and_mRNA_expression_of_11_genes_and_their_relationships_with_Prognosis_1
Caption: CXCL9, CCDC158, PRKG2, HPSE, AGPAT9, HELQ, NUP54 with the highest frequency of Gene LOH (**Table S2**)  LOH frequencies and mRNA expressions of 11 genes and their relationships with prognosis.(DOC)  Click here for additional data file
Genes (10): CCDC158, CCNG2, CXCL9, HELQ, HPSE, NUP54, PPEF2, PRDM8, PRKG2, SDAD1

Column: pone.0044061.s001.doc-0-Table_S1_The_primer_sequences_for_quantitative_RT-PCR_assay
Caption: genes with higher LOH and a housekeeping gene, glyceraldehyde-3-phosphate dehydrogenase (GAPDH), were listed in **Table S1**  The primer sequences for quantitative RT-PCR assay.(DOC)  Click here for additional data file
Genes (8): CCDC158, CCNG2, CXCL9, GAPDH, HELQ, HPSE, NUP54, PRKG2
